Source: Rummagene, which extracts columns of genes from supplementary tables. Genes are given as human symbols even where the study used another organism, and not in the table's order.

Genes (6): APOB APOC3 HMGCR LDLR NPC1L1 PCSK9
Column: main.nxml--IV_set_number_of_SNPs; mmc1.docx-1-Gene
Caption: Supplementary material

Paper: PMC6642403
